Source: Rummagene, which extracts columns of genes from supplementary tables. Genes are given as human symbols even where the study used another organism, and not in the table's order.

Genes (18): ATM, ATR, BRCA1, BRCA2, CCNA2, CCNB1, CCND1, CDK1, CDK4, CDK6, CHEK1, CHEK2, DHX15, MRE11, PARP1, RAD50, RAD51, WEE1
Column: 12885_2023_11646_MOESM1_ESM.docx-0-Gene

Paper: PMC10795352
